Paper: PMC9087982
Source: Rummagene, which extracts columns of genes from supplementary tables. Genes are given as human symbols even where the study used another organism, and not in the table's order.

Column: RA-008-C7RA11795G.nxml--Gene_symbol
Caption: multiple putative transcription factor binding sites for MyoD, VDR, MEF1, MEF2, SF1, and Myf6 (**Table 4**)  Sequences of the PCR primers used for amplification of transcription factorsMyf5Myf6MyoD1MyoGMEF2AMEF2BMEF2CMEF2DSF1VDR
Genes (6): MEF2C, MEF2B, SF1, MEF2A, VDR, MEF2D
